Paper: PMC4848121
Gene lists read by software from the paper's tables and supplementary files (Rummagene). Names were converted to human gene symbols, whatever the organism studied; row order is not kept.

Column: NIHMS770341-supplement-1.docx-15-Gene_symbol
Caption: (ATBC), Prostate, Lung, Colorectal, Ovarian Cancer Screening Trial (PLCO), and Cancer Prevention Study-II (CPS-II) (**Supplementary Table 1**)
Genes (12): KDM5D, AMELY, NLGN4Y, RPS4Y1, UTY, USP9Y, ZFY, SRY, DDX3Y, TBL1Y, TMSB4Y, EIF1AY
